Gene lists read by software from the paper's tables and supplementary files (Rummagene). Names were converted to human gene symbols, whatever the organism studied; row order is not kept.

Genes (18): CACYBP, CLP1, FOXN1, GALNT5, GLIPR1, IFITM2, MSTN, MZB1, NR4A2, RESF1, S100A4, SFTPB, SGK2, SMPD4, ST18, STC2, TAMALIN, WNT5A
Column: Table_1.xlsx-Figure_1-Figure_1D; Table_1.xlsx-Figure_1-Unnamed_9
Caption: Click here for additional data file

Genes (149): A2M, ABL1, ACOX1, ADAP2, ADGRA2, ARHGAP30, ARHGEF18, ATN1, B4GALNT4, BCAM, BCL7C, BCL9L, BMP5, C5orf22, C8orf76, CAAP1, CACYBP, CAMK4, CASKIN1, CCNDBP1, CD151, CEBPA, CEBPB, CHMP7, CLN3, CLP1, COL1A1, COL27A1, COL3A1, COL5A1, CPSF7, DBN1, DNAJC18, EEF1AKMT1, ELF2, EPB41L3, EXOC8, FARS2, FBXO27, FILIP1L, FKBP8, FN3KRP, FOXN1, FZD7, GALNT5, GALNT7, GLIPR1, GOLPH3L, GPS2, GREM1, HCK, HDAC8, HFE, HOXB2, HSD17B13, IFITM2, IFITM3, IL4I1, IQCE, IQCJ-SCHIP1, IQUB, ITPR3, KIAA1143, KIF2A, KIN, KLHDC10, LEPROTL1, METTL1, MGA, MPEG1, MS4A7, MSTN, MZB1, NCLN, NCS1, NES, NHSL3, NME4, NMT2, NOL9, NR4A2, NSD1, NTF4, NUP62, PATZ1, PCDHGB5, PCGF2, PDCL, PDPR, PDZRN4, PFKL, PICK1, PLEKHO2, PLXND1, POGZ, POSTN, PRR16, PTP4A1, PTPRC, PTTG1IP, RAB5C, RAB5IF, RABGEF1, RARG, RESF1, RNF14, RPRD2, S100A4, SAMHD1, SCGB3A1, SEMA3B, SFTPB, SGK2, SGSH, SLC26A2, SLC33A1, SLC34A2, SMPD4, SNRNP27, SNX3, SPSB2, ST18, STARD10, STC2, STOM, SUMO3, TACO1, TAMALIN, TAX1BP3, TBX2, THY1, TMEM223, TMSB10, TNFAIP3, TRIM56, TRMT112, TSSC4, UFM1, VCAN, VKORC1, VTI1A, WASHC2A, WNT5A, ZBED6, ZBTB33, ZNF438, ZNF510, ZNF576, ZNF620
Column: Table_1.xlsx-Figure_5A-ensembl_gene_id; Table_1.xlsx-Figure_5A-external_gene_name_x; Table_1.xlsx-Figure_5A-external_gene_name_y
Caption: Click here for additional data file

Genes (9): EMILIN1, FZD7, IRS1, PLEC, RBM12B, RSF1, SHISA2, SMIM12, TACC2
Column: fonc-11-717622.nxml--Gene_name
Caption: Figure 1C . Among them, 8,460 m6A peaks within mRNAs ( Figure 1A ), **2**  The top 10 hypomethylated m6A-modified peaks for bladder cancer tissues compared to normal tissuesEMILIN1RSF1RBM12BSMIM12TACC2IRS1SHISA2FZD7AC010300.1PLEC

Paper: PMC8634328
